Paper: PMC9338606
Gene lists read by software from the paper's tables and supplementary files (Rummagene). Names were converted to human gene symbols, whatever the organism studied; row order is not kept.

Column: 13073_2022_Article_1078.nxml--Gene
Caption: we collected causal stopgains from 10 patients in the Deciphering Developmental Disorders (DDD) project [**2**]  X-CAP prioritizes causal stopgains in patient exomes. Each row in the table describes a single patient, the causative gene and variant, the genotype of the variant, and the percentile-normalized score provided by each classifier. For each method, raw scores were percentile-normalized in comparison to the scores output by the classifier on the test set of \documentclass[12pt]{minimal} \usepackage{amsmath} \usepackage{wasysym} \usepackage{amsfonts} \usepackage{amssymb} \usepackage{amsbsy} \usepackage{mathrsfs} \usepackage{upgreek} \setlength{\oddsidemargin}{-69pt} \begin{document}$\mathcal {D}_{\text {original}}$\end{document}Doriginal. All ten patients contain one rare stopgain and no other rare mutations in the causal gene. violetBolded entries have the highest percentile for a given variant. redItalicized entries would have been misclassified on the basis of the original authors’ recommendations (CADD, DANN, and Eigen do not provide a decision rule). X-CAP assigns the highest percentile six out of the ten times and mischaracterizes only one variant. No other tool assigns the highest percentile-normalized score more than once, and MutPred-LoF and ALoFT mischaracterize variants five and three times, respectivelyFOXP1MED12SATB2EP300CASKAUTS2DYRK1AKDM6APOGZANKRD11
Genes (10): KDM6A, POGZ, ANKRD11, EP300, FOXP1, SATB2, CASK, AUTS2, DYRK1A, MED12
